Paper: PMC9727928
Gene lists read by software from the paper's tables and supplementary files (Rummagene). Names were converted to human gene symbols, whatever the organism studied; row order is not kept.

Column: EMMM-14-e15200-s022.xlsx-Primers-Gene_Name
Caption: to GAPDH expression and quantified using the ΔΔC(T) method. Primers are listed in Dataset **EV6**  Dataset EV6  Click here for additional data file
Genes (7): CCND1, CCND2, GAPDH, MCL1, MYC, PIM1, STAT3

Column: EMMM-14-e15200-s003.xlsx-Kinome_screen_raw_data-DiscoveRx_Gene_Symbol
Caption: JAK3 and the serine/threonine (B‐RAF, PAK2, and PIM3) kinase families (Fig 5A and Dataset **EV4**)  Dataset EV4  Click here for additional data file
Genes (81): ACVR1B, AKT1, AKT2, ALK, AURKA, AURKB, AXL, BMPR2, BRAF, BTK, CDK16, CDK2, CDK3, CDK7, CDK9, CHEK1, CHUK, COQ8A, CSF1R, CSNK1D, CSNK1G2, DCLK1, DYRK1B, EGFR, EPHA2, ERBB2, ERBB4, FGFR2, FGFR3, FLT3, GSK3B, IGF1R, IKBKB, INSR, KDR, KIT, MAP2K1, MAP2K2, MAP3K4, MAP3K9, MAPK10, MAPK3, MAPK8, MAPK9, MAPKAPK2, MARK3, MET, MKNK1, MKNK2, NTRK1, NUAK2, PAK1, PAK2, PAK4, PDGFRA, PDGFRB, PDPK1, PIK3C2B, PIK3CA, PIK3CG, PIM1, PIM2, PIM3, PLK1, PLK3, PLK4, PRKCE, PTK2, RAF1, RET, RIOK2, ROCK2, SRC, SRPK3, STK11, STK32C, TEK, TGFBR1, TSSK1B, ULK2, ZAP70

Column: EMMM-14-e15200-s003.xlsx-Kinome_screen_raw_data-Entrez_Gene_Symbol
Caption: JAK3 and the serine/threonine (B‐RAF, PAK2, and PIM3) kinase families (Fig 5A and Dataset **EV4**)  Dataset EV4  Click here for additional data file
Genes (90): ABL1, ACVR1B, AKT1, AKT2, ALK, AURKA, AURKB, AXL, BMPR2, BRAF, BTK, CDK16, CDK19, CDK2, CDK3, CDK7, CDK9, CHEK1, CHUK, COQ8A, CSF1R, CSNK1D, CSNK1G2, DCLK1, DYRK1B, EGFR, EPHA2, ERBB2, ERBB4, FGFR2, FGFR3, FLT3, GSK3B, IGF1R, IKBKB, INSR, JAK2, JAK3, KDR, KIT, MAP2K1, MAP2K2, MAP3K4, MAP3K9, MAPK10, MAPK11, MAPK14, MAPK3, MAPK8, MAPK9, MAPKAPK2, MARK3, MET, MKNK1, MKNK2, NTRK1, NUAK2, PAK1, PAK2, PAK4, PDGFRA, PDGFRB, PDPK1, PIK3C2B, PIK3CA, PIK3CG, PIM1, PIM2, PIM3, PLK1, PLK3, PLK4, PRKACA, PRKCE, PTK2, RAF1, RET, RIOK2, ROCK2, RPS6KA3, SRC, SRPK3, STK11, STK32C, TEK, TGFBR1, TSSK1B, TYK2, ULK2, ZAP70

Column: EMMM-14-e15200-s011.xlsx-Significant_Proteins-Unnamed_1
Caption: protein translation/modification, metabolism, cell cycle progression, and surprisingly, keratinization (Figs 5D–F and EV3E, Dataset **EV5**)  Dataset EV5  Click here for additional data file
Genes (111): ACOT8, ATP6V0C, BCL3, BMS1, BPNT2, CCND2, CHTOP, CISH, CKS1B, CLSPN, COX17, COX19, CTDP1, DAPK3, DAXX, DDX10, DDX28, DDX56, DERPC, DMD, DSC2, DTD1, EPHB2, FSTL1, FUBP3, GNB1, GNL3, GTF2B, HMGB3, HMOX1, IFT25, IL4R, INAVA, ITM2B, JUNB, KRT7, LARP4, LLPH, LTV1, MAK16, MCUR1, MEF2D, MYH13, NBPF1, NBPF3, NBPF8, NBPF9, NCOA3, NFKBIE, NIPA1, NKRF, NOB1, NOL12, NOL6, NOL7, NOP16, NOP53, NOVA2, NPDC1, NSA2, NUCKS1, PDCD11, PEA15, PI4KB, PNO1, PODXL, PQBP1, PTMA, PUM1, PUM3, RAB1B, RBIS, RBM3, RBM34, RBM6, RCL1, RIOK2, RPA1, RRM1, RRP12, RRP36, RRP7A, RWDD4, SCAF8, SCOC, SDC4, SDE2, SERF2, SHOC2, SLU7, SNX12, SRSF2, STEEP1, SURF6, TAF7, TCF4, TOP2A, TP53, TYRP1, UBA7, UBAP1, UBL5, UBR7, UIMC1, UTP18, UTP20, UTP6, WDR44, WDR46, WDR82, XPR1

Column: EMMM-14-e15200-s004.xlsx-P1-Gene_refGene
Caption: located in a Catalog of Somatic Mutations in Cancer (COSMIC) cancer census gene (Dataset **EV1**)  Dataset EV1  Click here for additional data file
Genes (105): AHNAK2, ANKAR, APC, ARHGEF28, ARSJ, ASAP2, CCL16, CCNA1, CCT6B, CD1A, CD1D, CDH18, CFAP46, CLDN16, CMYA5, COL11A1, CRYBG3, CSMD1, DDX3Y, DNAH11, DNAH9, ENO3, EPYC, ERN1, ETNPPL, EXD1, FAM124A, FAM89B, FBXW10, GALNT18, GCFC2, GCN1, GDF3, GIGYF2, GJD3, GYPA, HEATR4, HERC1, HGF, HPSE2, IDI1, ITGA4, KCND3, KIF5C, LACTB, LDB1, LRIF1, MCTP1, MGAM, MGAT4C, MIA3, MMP28, MROH2A, MTFP1, MUC5B, MYO5B, MYPN, NES, NRSN1, OR13C4, OR6S1, OVCH2, PAPPA2, PCDHA1, PCDHGA6, PCLO, PCNX2, PKHD1, POFUT4, PPP1R15A, PRR23A, RBMXL3, SAMD14, SERPINA10, SERPINA2, SETD1B, SHB, SIGLEC12, SLC4A3, SLX4, SMARCB1, SPACA1, SRD5A2, STK10, SYNE1, TAP2, TDRD5, TENM4, TLN2, TMC4, TMTC3, TNF, TRIO, UGT1A3, UNC13C, USP39, VAV2, VPS13C, VPS41, WNK2, WNT10A, ZNF264, ZNF268, ZNF479, ZNF7

Column: EMMM-14-e15200-s004.xlsx-P2-Gene_refGene
Caption: located in a Catalog of Somatic Mutations in Cancer (COSMIC) cancer census gene (Dataset **EV1**)  Dataset EV1  Click here for additional data file
Genes (56): ABCA13, AGRN, ALS2, ANTXR2, APOBEC3C, ARHGEF10L, ARHGEF28, ATXN2, BLTP3A, BRF2, CDH1, CDH18, CDH8, CDK8, CHD7, COL24A1, COL4A3, COL9A1, CRY1, DSG1, EML6, EPHA7, F13A1, FAT4, GFRA2, GTSE1, KMT2C, MAGEB5, MAP1B, MGAT4C, MTERF3, MYH1, NFIB, NUGGC, OR5T2, PAPPA2, PCDHB11, PFKFB3, PIK3C2G, PRELP, PRPF6, RTN1, SLC22A17, SLC25A17, SLC7A1, SMC4, SPINK2, TENM4, TGFB1, TLR3, TPSB2, UBE3A, UBR4, USP49, ZNF205, ZNF443

Column: EMMM-14-e15200-s004.xlsx-P3-Gene_refGene
Caption: located in a Catalog of Somatic Mutations in Cancer (COSMIC) cancer census gene (Dataset **EV1**)  Dataset EV1  Click here for additional data file
Genes (116): ABCA10, ABCC11, ABCC8, ACSBG1, ADAM30, ADAM7, AGMO, ANKLE1, ASPM, BST2, C10orf90, C19orf38, C1orf87, CARMIL2, CATSPER1, CAV3, CD99, CDH11, CEMIP2, CFTR, CLN5, CNTN1, COL22A1, COL7A1, CSMD3, DAAM1, DCLK1, DELE1, DEPDC4, DHX15, EBF3, EMILIN3, ESRRG, FAM234B, FARP1, FAT3, FBXW10B, FHL5, FKBP10, FOXF2, GFRA1, GOLGA6C, GPC5, GPR33, GRIA4, GSTM2, HELZ2, HERC2, HMGCS2, HUWE1, HYCC1, IGF2BP1, ITM2C, KAT6A, KCNQ3, KCNT2, LAMA5, LARP7, LIMCH1, LIPC, LRRC7, MAGI1, MAPT, MCIDAS, MICALL2, MMAA, MOG, MORN4, MRPS11, MYCBP2, MYO16, MYO3A, NCBP2, NFIA, NIBAN1, NKX2-6, OR2J2, OR51T1, OTUD7A, PACSIN1, PADI6, PCDH15, PEG3, PLEKHA4, PLEKHH3, PLXNA4, PRSS50, PTPRD, PTPRM, QPRT, RERG, RFX4, RNF40, RPGRIP1L, RPUSD3, SFRP1, SIGLEC1, SLC37A4, SPDYA, STEAP3, STX3, SYNE4, TENM3, TPO, TTN, UGT2B11, UGT8, UHRF1, UNC5D, ZHX3, ZNF32, ZNF354B, ZNF471, ZNF518A, ZNF556, ZSWIM6

Column: EMMM-14-e15200-s004.xlsx-P4-Gene_refGene
Caption: located in a Catalog of Somatic Mutations in Cancer (COSMIC) cancer census gene (Dataset **EV1**)  Dataset EV1  Click here for additional data file
Genes (53): ADARB2, ADPRHL1, ALPP, ARFGEF3, ARL4C, BRWD1, CCNB3, CRTAC1, CTSH, DMRT3, DUOXA2, FBN2, FLNA, GLI3, GPR39, GRM1, IL17RE, INSC, KCTD1, LIFR, MAGI1, MLLT3, MYO7B, NAA50, NME4, OBSCN, OCA2, OSBPL7, OTOP1, PALLD, PCDH7, PCDHA7, PCDHGA12, PCLO, PLCG1, PLEKHG5, POC5, POTEC, PROX1, RET, RHBDD2, ROM1, RUFY4, SIGLEC8, SLC17A3, TANC1, TINAGL1, TNFRSF1B, TNN, TUFT1, USP44, ZAN, ZEB1

Column: EMMM-14-e15200-s004.xlsx-P5-Gene_refGene
Caption: located in a Catalog of Somatic Mutations in Cancer (COSMIC) cancer census gene (Dataset **EV1**)  Dataset EV1  Click here for additional data file
Genes (54): ABLIM3, ADGRG1, BEST2, BLTP2, BPIFB3, BRCA1, CC2D1A, CEP250, COL9A3, DLK1, EXOC3L4, EYS, F7, FAM184B, FAT4, FBXO43, GZMK, HMBS, HUWE1, IL1RAPL1, ITGA8, ITPRID1, JPH4, KCNH5, KDM6B, KIF13B, MASP1, MRGPRX3, MTMR2, MUC17, MUC4, MYH1, MYH4, OBP2A, PCLO, PDE1A, PIGG, PRDM9, PTCHD1, RELN, RGPD3, RHOBTB3, SIGLEC1, SIPA1L2, SPATA31A6, SPATA31F1, ST14, TGM6, TJP3, TMEM144, TP53, TRIM58, ZFHX3, ZNF462

Column: EMMM-14-e15200-s004.xlsx-P5-AAChange_refGene
Caption: located in a Catalog of Somatic Mutations in Cancer (COSMIC) cancer census gene (Dataset **EV1**)  Dataset EV1  Click here for additional data file
Genes (52): ABLIM3, ADGRG1, BEST2, BLTP2, BPIFB3, BRCA1, CC2D1A, CEP250, COL9A3, DLK1, EXOC3L4, EYS, F7, FAM184B, FAT4, FBXO43, GZMK, HMBS, IL1RAPL1, ITGA8, ITPRID1, JPH4, KCNH5, KDM6B, KIF13B, MRGPRX3, MTMR2, MUC17, MUC4, MYH1, MYH4, OBP2A, PCLO, PDE1A, PIGG, PRDM9, PTCHD1, RELN, RGPD3, RHOBTB3, SIGLEC1, SIPA1L2, SPATA31A6, SPATA31F1, ST14, TGM6, TJP3, TMEM144, TP53, TRIM58, ZFHX3, ZNF462

Column: EMMM-14-e15200-s004.xlsx-P5-Unnamed_22
Caption: located in a Catalog of Somatic Mutations in Cancer (COSMIC) cancer census gene (Dataset **EV1**)  Dataset EV1  Click here for additional data file
Genes (25): ABLIM3, ADGRG1, BLTP2, BRCA1, CEP250, DLK1, EYS, F7, FAT4, HMBS, ITGA8, ITPRID1, JPH4, KDM6B, MTMR2, OBP2A, PCLO, PDE1A, PIGG, PRDM9, RELN, TGM6, TJP3, TP53, ZNF462

Column: EMMM-14-e15200-s004.xlsx-P5-Unnamed_26
Caption: located in a Catalog of Somatic Mutations in Cancer (COSMIC) cancer census gene (Dataset **EV1**)  Dataset EV1  Click here for additional data file
Genes (11): ABLIM3, ADGRG1, BRCA1, F7, FAT4, ITPRID1, MTMR2, OBP2A, PDE1A, PIGG, TP53

Column: EMMM-14-e15200-s004.xlsx-P5-Unnamed_30
Caption: located in a Catalog of Somatic Mutations in Cancer (COSMIC) cancer census gene (Dataset **EV1**)  Dataset EV1  Click here for additional data file
Genes (6): ABLIM3, ADGRG1, MTMR2, PDE1A, PIGG, TP53

Column: EMMM-14-e15200-s004.xlsx-P5-Unnamed_35
Caption: located in a Catalog of Somatic Mutations in Cancer (COSMIC) cancer census gene (Dataset **EV1**)  Dataset EV1  Click here for additional data file
Genes (5): ABLIM3, ADGRG1, PDE1A, PIGG, TP53

Column: EMMM-14-e15200-s004.xlsx-P6-Gene_refGene
Caption: located in a Catalog of Somatic Mutations in Cancer (COSMIC) cancer census gene (Dataset **EV1**)  Dataset EV1  Click here for additional data file
Genes (19): AQP4, CPNE8, CSNK1A1, DDX11, EFHB, IQSEC1, LTB4R2, MYEOV, NEB, PPP1R12C, RORA, SCNN1G, TDRD6, THBS1, TRIM48, TTC6, VGLL3, ZEB2, ZNF462

Column: EMMM-14-e15200-s004.xlsx-Cancer_Census_COSMIC-Census_allTue_Aug_13_11_30_56_2
Caption: located in a Catalog of Somatic Mutations in Cancer (COSMIC) cancer census gene (Dataset **EV1**)  Dataset EV1  Click here for additional data file
Genes (716): A1CF, ABI1, ABL1, ABL2, ACKR3, ACSL3, ACSL6, ACVR1, ACVR2A, AFDN, AFF1, AFF3, AFF4, AKAP9, AKT1, AKT2, AKT3, ALDH2, ALK, AMER1, ANK1, APC, APOBEC3B, AR, ARAF, ARHGAP26, ARHGAP5, ARHGEF10, ARHGEF10L, ARHGEF12, ARID1A, ARID1B, ARID2, ARNT, ASPSCR1, ASXL1, ASXL2, ATF1, ATIC, ATM, ATP1A1, ATP2B3, ATR, ATRX, AXIN1, AXIN2, B2M, BAP1, BARD1, BAX, BAZ1A, BCL10, BCL11A, BCL11B, BCL2, BCL2L12, BCL3, BCL6, BCL7A, BCL9, BCL9L, BCLAF1, BCOR, BCORL1, BCR, BIRC3, BIRC6, BLM, BMP5, BMPR1A, BRAF, BRCA1, BRCA2, BRD3, BRD4, BRIP1, BTG1, BTK, BUB1B, CACNA1D, CALR, CAMTA1, CANT1, CARD11, CARS1, CASP3, CASP8, CASP9, CBFA2T3, CBFB, CBL, CBLB, CBLC, CCDC6, CCNB1IP1, CCNC, CCND1, CCND2, CCND3, CCNE1, CCR4, CCR7, CD209, CD274, CD28, CD74, CD79A, CD79B, CDC73, CDH1, CDH10, CDH11, CDH17, CDK12, CDK4, CDK6, CDKN1A, CDKN1B, CDKN2A, CDKN2C, CDX2, CEBPA, CEP43, CEP89, CHCHD7, CHD2, CHD4, CHEK2, CHIC2, CHST11, CIC, CIITA, CLIP1, CLP1, CLTC, CLTCL1, CNBD1, CNBP, CNOT3, CNTNAP2, CNTRL, COL1A1, COL2A1, COL3A1, COX6C, CPEB3, CREB1, CREB3L1, CREB3L2, CREBBP, CRLF2, CRNKL1, CRTC1, CRTC3, CSF1R, CSF3R, CSMD3, CTCF, CTNNA2, CTNNB1, CTNND1, CTNND2, CUL3, CUX1, CXCR4, CYLD, CYP2C8, CYSLTR2, DAXX, DCAF12L2, DCC, DCTN1, DDB2, DDIT3, DDR2, DDX10, DDX3X, DDX5, DDX6, DEK, DGCR8, DICER1, DNAJB1, DNM2, DNMT3A, DROSHA, EBF1, ECT2L, EED, EGFR, EIF1AX, EIF3E, EIF4A2, ELF3, ELF4, ELK4, ELL, ELN, EML4, EP300, EPAS1, EPHA3, EPHA7, EPS15, ERBB2, ERBB3, ERBB4, ERC1, ERCC2, ERCC3, ERCC4, ERCC5, ERG, ESR1, ETNK1, ETV1, ETV4, ETV5, ETV6, EWSR1, EXT1, EXT2, EZH2, EZR, FAM131B, FAM135B, FAM47C, FANCA, FANCC, FANCD2, FANCE, FANCF, FANCG, FAS, FAT1, FAT3, FAT4, FBLN2, FBXO11, FBXW7, FCGR2B, FCRL4, FEN1, FES, FEV, FGFR1, FGFR2, FGFR3, FGFR4, FH, FHIT, FIP1L1, FKBP9, FLCN, FLI1, FLNA, FLT3, FLT4, FNBP1, FOXA1, FOXL2, FOXO1, FOXO3, FOXO4, FOXP1, FOXR1, FSTL3, FUBP1, FUS, GAS7, GATA1, GATA2, GATA3, GLI1, GMPS, GNA11, GNAQ, GNAS, GOLGA5, GOPC, GPC3, GPC5, GPHN, GRIN2A, GRM3, H3-3A, H3-3B, H3C2, H4C9, HERPUD1, HEY1, HIF1A, HIP1, HLA-A, HLF, HMGA1, HMGA2, HNF1A, HNRNPA2B1, HOOK3, HOXA11, HOXA13, HOXA9, HOXC11, HOXC13, HOXD11, HOXD13, HRAS, HSP90AA1, HSP90AB1, ID3, IDH1, IDH2, IGF2BP2, IGH, IGK, IGL, IKBKB, IKZF1, IL2, IL21R, IL6ST, IL7R, IRF4, IRS4, ISX, ITGAV, ITK, JAK1, JAK2, JAK3, JAZF1, JUN, KAT6A, KAT6B, KAT7, KCNJ5, KDM5A, KDM5C, KDM6A, KDR, KDSR, KEAP1, KIAA1549, KIF5B, KIT, KLF4, KLF6, KLK2, KMT2A, KMT2C, KMT2D, KNL1, KNSTRN, KRAS, KTN1, LARP4B, LASP1, LATS1, LATS2, LCK, LCP1, LEF1, LEPROTL1, LHFPL6, LIFR, LMNA, LMO1, LMO2, LPP, LRIG3, LRP1B, LSM14A, LYL1, LZTR1, MACC1, MAF, MAFB, MALT1, MAML2, MAP2K1, MAP2K2, MAP2K4, MAP3K1, MAP3K13, MAPK1, MAX, MB21D2, MDM2, MDM4, MECOM, MED12, MEN1, MET, MGMT, MITF, MLF1, MLH1, MLLT1, MLLT10, MLLT11, MLLT3, MLLT6, MN1, MNX1, MPL, MRTFA, MSH2, MSH6, MSI2, MSN, MTCP1, MTOR, MUC1, MUC16, MUC4, MUTYH, MYB, MYC, MYCL, MYCN, MYD88, MYH11, MYH9, MYO5A, MYOD1, N4BP2, NAB2, NACA, NBEA, NBN, NCKIPSD, NCOA1, NCOA2, NCOA4, NCOR1, NCOR2, NDRG1, NF1, NF2, NFATC2, NFE2L2, NFIB, NFKB2, NFKBIE, NIN, NKX2-1, NONO, NOTCH1, NOTCH2, NPM1, NR4A3, NRAS, NRG1, NSD1, NSD2, NSD3, NT5C2, NTHL1, NTRK1, NTRK3, NUMA1, NUP214, NUP98, NUTM1, NUTM2A, NUTM2B, OLIG2, OMD, P2RY8, PABPC1, PAFAH1B2, PALB2, PATZ1, PAX3, PAX5, PAX7, PAX8, PBRM1, PBX1, PCBP1, PCM1, PDCD1LG2, PDE4DIP, PDGFB, PDGFRA, PDGFRB, PER1, PHF6, PHOX2B, PICALM, PIERCE2, PIK3CA, PIK3CB, PIK3R1, PIM1, PLAG1, PLCG1, PML, PMS1, PMS2, POLD1, POLE, POLG, POLQ, POT1, POU2AF1, POU5F1, PPARG, PPFIBP1, PPM1D, PPP2R1A, PPP6C, PRCC, PRDM1, PRDM16, PRDM2, PREX2, PRF1, PRKACA, PRKAR1A, PRKCB, PRPF40B, PRRX1, PSIP1, PTCH1, PTEN, PTK6, PTPN11, PTPN13, PTPN6, PTPRB, PTPRC, PTPRD, PTPRK, PTPRT, PWWP2A, QKI, RABEP1, RAC1, RAD17, RAD21, RAD51B, RAF1, RALGDS, RANBP2, RAP1GDS1, RARA, RB1, RBM10, RBM15, RECQL4, REL, RET, RFWD3, RGPD3, RGS7, RHOA, RHOH, RMI2, RNF213, RNF43, ROBO2, ROS1, RPL10, RPL22, RPL5, RPN1, RSPO2, RSPO3, RUNX1, RUNX1T1, S100A7, SALL4, SBDS, SDC4, SDHA, SDHAF2, SDHB, SDHC, SDHD, SET, SETBP1, SETD1B, SETD2, SETDB1, SF3B1, SFPQ, SFRP4, SGK1, SH2B3, SH3GL1, SHTN1, SIRPA, SIX1, SIX2, SKI, SLC34A2, SLC45A3, SMAD2, SMAD3, SMAD4, SMARCA4, SMARCB1, SMARCD1, SMARCE1, SMC1A, SMO, SND1, SNX29, SOCS1, SOX2, SOX21, SPECC1, SPEN, SPOP, SRC, SRGAP3, SRSF2, SRSF3, SS18, SS18L1, SSX1, SSX2, SSX4, STAG1, STAG2, STAT3, STAT5B, STAT6, STIL, STK11, STRN, SUFU, SUZ12, SYK, TAF15, TAL1, TAL2, TBL1XR1, TBX3, TCEA1, TCF12, TCF3, TCF7L2, TCL1A, TEC, TENT5C, TERT, TET1, TET2, TFE3, TFEB, TFG, TFPT, TFRC, TGFBR2, THRAP3, TLX1, TLX3, TMEM127, TMPRSS2, TNC, TNFAIP3, TNFRSF14, TNFRSF17, TOP1, TP53, TP63, TPM3, TPM4, TPR, TRA, TRAF7, TRB, TRD, TRIM24, TRIM27, TRIM33, TRIP11, TRRAP, TSC1, TSC2, TSHR, U2AF1, UBR5, USP44, USP6, USP8, VAV1, VHL, VTI1A, WAS, WDCP, WIF1, WNK2, WRN, WT1, WWTR1, XPA, XPC, XPO1, YWHAE, ZBTB16, ZCCHC8, ZEB1, ZFHX3, ZMYM2, ZMYM3, ZNF331, ZNF384, ZNF429, ZNF479, ZNF521, ZNRF3, ZRSR2
